Gene lists read by software from the paper's tables and supplementary files (Rummagene). Names were converted to human gene symbols, whatever the organism studied; row order is not kept.

Genes (35): ETS1 GBP5 BTN3A2 PTCH1 PRKCH HEG1 CTSW CCDC88C GBP4 IL2RB IKZF3 GZMH CD3E ADGRG1 FGFBP2 FCRL6 PRF1 SLAMF7 PYHIN1 CDC25B GNLY TGFBR3 FCRL3 LEF1 PLCG1 PTGDR NELL2 KLRD1 PRKCQ IL3RA NKG7 KLRG1 CX3CR1 SLAMF6 GSTM4
Column: fnut-12-1640259.nxml-Table_3-Gene_symbol

Genes (44): PTCH1 IL3RA KLRG1 PARP15 FCRL3 TGFBR3 GZMK CX3CR1 CCDC88C ITGB7 PYHIN1 GBP5 IL2RB HEG1 ST6GAL1 HBZ CDC25B HDC PRKCQ NKG7 NELL2 FCRL6 CD3E BTN3A2 PLCG1 ADGRG1 GZMH FGFBP2 GNLY ETS1 DTHD1 RASA3 IKZF3 KLRD1 GBP4 CTSW PRF1 LEF1 PTGDR ESYT1 SLAMF7 GSTM4 PRKCH SLAMF6
Column: Data_Sheet_5.csv--gene_symbol

Genes (1415): LANCL1 EXOG HIGD2A PTPRS SARM1 MAP3K4 KCTD10 TRIM26 NLRC3 PRRC1 TCF12 CD79A SLAMF6 GATD1 GRAP2 RANBP3 KDM1A SMG9 IL7R FNBP1 CLIP4 MCM3 C8orf33 SRRM2 APOBEC3C SFSWAP RPRD2 NUCKS1 MAGED1 TSPAN3 RREB1 DHX35 MRPS25 HABP4 TMEM229B ZBTB39 FANCC PFKL TMC6 NUP160 PRMT7 DCTN1 CAPN2 MLXIP ARHGAP35 NR3C2 DGKA SPMIP4 INO80 SPTAN1 XPO5 RFWD3 ERI3 HYOU1 HUS1 MTAP CD3E LNPEP CCDC6 CSNK2B FYCO1 PATZ1 POLE SUV39H1 NUP93 HDAC3 ULK3 EIF2B1 OAS1 SF3A1 CERS6 URB2 DNHD1 IL21R DHX57 WDR7 JMY BICD1 UTRN FLNB ACADSB MKS1 MTCH2 TNRC6A SKAP1 GBP5 SCAMP3 RPTOR NISCH NPRL3 FITM2 AAK1 LARGE1 TUBB TMEM63A CBFA2T2 IPO4 SMAD3 CD8A ARHGEF3 NOM1 NSUN4 IL2RB KLHDC4 SP2 PIGL NCALD NONO CXXC5 PCYOX1 POU2F1 MBTPS1 KARS1 BLMH LDB1 TULP3 PRKCQ POGLUT3 USP28 SGSH CRIP1 BHLHE40 OGFOD1 SF3B3 EIF3B TRANK1 ANKFY1 NSD2 SNRPA MFSD6 ARL4C FHIT HNRNPA0 PDCD11 FCMR PPP2R1A TRAP1 EEF2K POFUT3 SEPTIN6 KCNAB2 WWOX NOL6 USP5 EXOC2 ADA2 GTF2I UBASH3A CXCR3 LONP1 ITGB7 WDR77 RALGDS SYNRG CEP104 POLA1 PABPC4 DNAJC11 MPI EMC1 LGR6 TPCN1 ARHGAP31 CBLB HDLBP NHEJ1 IVD PIGO RRP8 ENTPD6 PSMF1 PSMC4 PRKX ADAM28 ABCF3 LPIN2 CIITA ABCB1 CACNB1 KCTD7 SEPTIN9 POFUT4 HACL1 CRTAM PLXND1 DDX56 SYT11 EIF3F EEF2 ERAP1 HLCS RRN3 LCK CILK1 LZTR1 TP53 FOXJ3 BIRC6 CARD11 NCOA5 RABGGTA WDR6 RNF220 NDUFV1 S1PR5 DYNC1H1 PABPC1 FOXP1 SNX5 RANGAP1 CLINT1 PIGT ALDH18A1 TRERF1 SYMPK TRABD2A GNLY LIG3 FCRL3 SEC61A1 SNRNP200 RMC1 ITPR3 HCFC1 TCF7 LSG1 PYGO2 RNF144A ARHGAP21 BRD1 DNMT1 ZNF251 METTL2B NIBAN3 TNIK POLR3A DENND1A INPP4A FAM78A ABCC10 IMP4 PARP1 NIPSNAP1 UXS1 ELAC2 PRPF3 NEMP1 FCER1A MCPH1 OAS3 TCTN2 VARS1 VSIG1 MSI2 SCML4 TCERG1 PLXDC1 CTSW BLTP3A UNG SMARCD1 FCRL1 ANAPC1 PCID2 ZNF566 SLC9A7 SRRM1 MTA1 CHST10 NAA25 NNT PPRC1 PTCD3 KAT7 NDRG2 FOXK1 TSR1 PPP6R1 COX18 RRM1 ZC3H7B DNPEP RWDD2B MYC SLC7A8 GFM1 RFTN1 USP30 ERCC3 GLG1 CENPO BCL11B IDH3G MORC2 FYN WDR46 NCAPD2 ELAVL1 MATK IRF8 ZNF512 MLLT6 PNPT1 ODF2 APOBEC3F QRICH1 SUPT6H FAM53B RFX5 SEPTIN1 SUMF2 LUC7L IL10RA TCF7L2 YWHAQ FTO NKG7 FMNL3 IARS2 SNX25 C2CD3 ABLIM1 MYCBP2 CD40LG NFATC3 AHNAK FBXW8 ATG16L1 UCKL1 PATJ ZMYND8 NR1D2 GORASP2 ST3GAL1 GPD1L SLC38A12 PTBP1 MDN1 MRTFB CREB3L2 GOT1 MIPEP EPHA4 PELP1 NEK4 ALDH1B1 ZNF384 OSBPL10 SFPQ AMBRA1 ALDH1A1 STIP1 AUTS2 PATL2 ZNF609 PID1 MT2A TRIM66 SLC7A6 CHST11 PJA1 TBX21 UTP25 SREBF2 ABCF1 ERG28 POLR3D BACH2 APPL1 PYHIN1 PDE8A QSER1 BTN3A3 BIN1 ABI3 BTRC HLA-DOB MAT2A IMMT PPM1G THRA PSMD3 TBC1D10A COG1 CDKAL1 TMC8 ZNF831 DIS3L2 DENND2D LIX1L ZMYND11 PLD3 PHC1 VPS35L MLC1 TMEM209 CCAR2 METTL2A ZAP70 INTS9 DDX60 TRMT10B TAGAP EIF2B5 SP140 PASK JADE2 HEATR1 MAP4K1 DHX30 TRIM14 ATG2B NOL9 BLK MYO19 NELL2 RGS9 NUMA1 YPEL1 MTA3 GIMAP6 RBM19 DAZAP1 ANAPC5 TENT4A LGALS2 KCNMB1 JAK1 USP20 PRR12 TCL1A EXOSC9 TRAPPC9 ADA TSHZ1 ZNF543 UTP4 TGFBRAP1 CD3G VPS52 GNA12 SERINC5 DHX33 HBZ COLQ DMAC2L ECHS1 WDR54 LY9 OSBPL5 ACLY MAN2C1 ZHX3 GLOD4 PCNX3 STAT4 LAS1L GZMH NSUN2 SMARCAL1 PI4KA ADAT2 TSPYL1 SNX29 TTLL1 CD5 CD27 COQ10A ZNF777 TRIM44 SFI1 DDX10 TC2N NUB1 PTMA AGPAT3 RBBP4 RRP1B NCAPD3 IKZF2 ARL2BP EP400 OAS2 FAM168B PRF1 DIPK1A WDR76 TBP ATP10A PI4KB CD247 PPP2R2B LBH CUL4A PVRIG FOXN3 ANAPC7 NPRL2 FTSJ3 UCK2 FAM117B TARBP1 MIDEAS TARS3 NOD1 PAXIP1 ITFG2 AQP3 SSBP2 NUP210 AP2A2 UBIAD1 KMT2A IPO9 GALM DRG2 CDIN1 GALNT10 NAA40 FAABTP EOMES MBNL1 CDC25B SEMA4C RBBP7 SH3GLB2 ZC3H14 TPP2 LY6E B4GALT6 CYB5B MCM7 PDIA4 PTDSS1 HNRNPR PAQR8 IPO13 TAS2R4 PLPP5 CSRNP2 NF2 USP10 GOT2 XAF1 TBC1D22B PCCA ATF7IP2 TSC2 IKBKE MIEF1 LPIN1 TNPO2 NUDCD3 GARRE1 USP11 UBTF PHF19 DKC1 FGFBP2 TCTN3 P2RX7 HNRNPUL1 TRIB2 CTCF HLA-DPA1 HVCN1 BLTP2 LRBA SLFN5 SLC20A2 SIPA1L3 ZMIZ2 ITGA4 SIK3 ANKRD40 CFAP97 CARMIL1 CLEC16A APOBEC3D MPV17 ATIC KIF21A LYAR ABTB3 SMARCC2 ESYT2 SLC35A4 KNOP1 BCL9L RPRD1B SYVN1 GMDS FUS PYGB IL11RA CCSER2 NAT10 DDX18 CFAP20 PRKCA FN3KRP AAAS ZFP36L2 ANXA6 CX3CR1 CD96 ITM2C SETBP1 ZC3H18 BAK1 CD84 ACTN4 CTNNBL1 EDC4 SMG6 TADA1 PTPRM REPS1 ATP6V0A2 ATP10D CIZ1 SUN1 KCNA3 ZNF236 VMA22 NMT2 SLA2 ARHGEF7 ZNF346 TDRKH VPS53 CCDC50 TAPBPL CD81 ECI2 MINK1 ABCC1 SH2D2A LIAS ANKLE2 GBP4 POLRMT TTN TCF4 GAK CSTF2 USP31 LFNG ARID1A AFF3 KAT2A ALMS1 MEN1 UBA7 ATXN7L1 ITK MCOLN2 GBF1 UBE2Z PPP2R1B UBAP2 PRKCH SRP68 UBE3D NELFCD PWP2 PI4K2A RPS28 TBCD BANF1 LAX1 SLC11A2 AACS PDCD7 TLE5 KAT6B CKAP5 TTLL5 RNF214 NUP205 MCM5 UCP2 HDAC1 PTCH1 PCSK7 RELA AKT3 CDK6 CLCN7 HLA-DOA STK39 CRYL1 HIP1 ERMP1 DDX55 TTC39C NFS1 CYB561A3 KIF13B BLNK ST3GAL5 TANGO6 FASLG PCNT DOCK10 VPS51 NUCLEOLIN POLG GIMAP8 NHERF1 NSG1 SNTB1 SPON2 KLF12 KRT73 HDC ANKRD17 PPP5C RPA1 SCMH1 ARHGAP32 SHISAL2A ELP3 DCTD RUNX3 HTT DIAPH1 SLC29A3 IDH2 MCM4 SCRN1 VPS11 RBM28 PLCG1 NOL4L TESPA1 SYTL2 ST6GAL1 PARP14 HGSNAT TRIO PRPF31 FAM234B USP21 SNRPA1 EXOSC10 RASA3 CHD3 SCFD2 CD6 SLFN13 MOGS DHRS3 PRKAB2 PPIL2 SH3YL1 SIN3A APOL3 GOSR2 DCAF1 TIGIT COBLL1 FAM193A CHMP7 CCDC88C TDP1 ZNF76 ABI2 LSM12 TMEM150A MED15 PRKCE ICAM2 ILF3 CD7 BRD4 SIK2 MYBL1 ARIH2 INTS14 ZDHHC4 SLC38A1 DCAF7 FARS2 SLC25A53 NBAS EEIG1 SCAF8 CABIN1 RORA DDX19A CDK5RAP2 TAP2 WDR11 TBC1D22A SUN2 POLH GIT1 MTHFD1 CNR2 TASOR2 NUP188 POLR1E MEPCE GTPBP4 LANCL2 HNRNPAB HDAC9 STARD9 TRIM28 ELK3 CRTC3 MYBBP1A GCN1 LPXN GPA33 CUL1 KDM4A KDM2B SUGP2 MX1 PARP6 POLR1B TTC39B FCER2 METAP1 IARS1 RNF213 SPIN1 FASTKD4 DLST PIK3IP1 TGIF2 METTL16 ERC1 HNRNPL LDLRAP1 MLLT11 LSS PTPN7 DGKZ POFUT1 CTNS GSDMB CD200 EIF1AD ATXN10 TTI1 PSMB2 ENO2 DNAJC16 CNTRL ELP1 PARP12 EIF4B ZBTB38 DROSHA STAT2 LRRC8C MACF1 COG2 ST6GALNAC6 AARS1 DDX41 TCAF1 DGCR8 SUPV3L1 MRNIP CST3 CHAMP1 RPN2 CNNM3 SCAMP2 INPP5B CPLANE1 CANX SF3B2 EPSTI1 TERF2 ZNF532 RDH11 IFT54 PARN ELK4 CCND2 AIFM1 GTF3C1 HSPA9 USP24 DIS3L IFT172 MPRIP CHD1L PIK3C2B SRPRA LARGE2 TCF25 RBFA GABBR1 MDH2 SZT2 SPN RNF216 TAF6 PPP3CC HEATR5B HLA-DMB ZBTB24 PRR5L DCAF5 KANSL3 SRRT TATDN2 HERC1 MGAT5 YLPM1 FCRL6 MAPKAPK5 SND1 KDSR CHD6 SART3 THEMIS GFPT1 PAN2 TMEM41A FUBP3 XRCC6 INTS2 MS4A1 TRMT2B R3HDM1 AP4B1 SEH1L UTP20 MCM6 PROSER1 ENOX2 NOL10 RCAN3 ATXN2L SLC37A1 BTN3A2 YARS1 TMEM181 IMPDH2 UST IRF2BP2 USP13 SH3BP1 IL18BP POLR2A NUP133 HLA-DPB1 SCAF4 AHCYL2 RANBP10 SH2D1B MAP3K14 SURF4 MYOF CDC14A NOP9 EPS8 SNX9 PER3 ADCY9 TRAF5 ARFGEF2 SMAD7 ACTR1B PIP4K2B IL3RA PRPS1 AAR2 YEATS2 WEE1 HEXA XPO4 POLA2 WHAMM FBXO7 UBE2G2 KCNQ5 ARID1B MEX3C CCNL2 SPG7 LIPA PRRC2B RASAL3 SLC35E1 VAC14 PRDM11 GANAB SAE1 RHOC CBR1 TGIF1 NOP2 POMGNT1 GSTK1 MOV10 SMARCA4 ITGAL XBP1 ALG3 SLC29A1 ATP8B2 ADARB1 RBM14 TRIM35 XAB2 MYO1G DDX21 TUBGCP4 ID3 IL27RA UBE2D4 PLEKHF1 SMARCA2 SIDT1 URB1 ACSL5 DPYSL2 AGK CLSTN1 ST3GAL3 CTBP1 GPR52 HLA-DMA PRPS2 HEATR6 TXK HERC2 EIF2AK3 TMEM109 ZNF827 TMEM268 ACO2 SEC23IP RASGRP1 RAD54L2 MAPRE2 PRPF4 PITPNM2 CMTR1 GSTM4 SF3A3 TXLNA NUP155 ITPKB GALT DDHD2 COPS7B MYO6 C1orf174 PARP15 CD8B AKR1B1 RETREG3 RTN1 EDEM1 SMPD3 ERAP2 FAM117A EIF4G1 CEP78 ATXN2 FXYD5 NOP14 PTGDR POMT1 DAXX CSF1R TTC31 CTC1 HMG20A CACNA2D2 ZBTB40 SF3A2 WDR82 AP3D1 TRRAP UQCC1 BRD2 RHOH KRI1 WDR5 APBA2 CNOT1 HNRNPM SLC39A11 RHOF PLD4 USP36 ETS1 KHSRP GNAS G3BP1 SMYD4 SHPK ANKRD52 PACS1 MYO9A SLAMF1 NPC1 ACSS1 ITPR1 RAPGEF1 BTN3A1 KLRD1 IKZF1 CALHM2 ALG13 RTTN LAIR1 SLC12A2 AFG3L2 MADD CFAP44 ACO1 PAFAH2 RAB30 ZNF395 S1PR1 SLC20A1 PPDPF RNF121 NMRAL1 CD4 ADD1 CENATAC CCR6 CTPS1 MTOR TGFBR3 DIP2A FCRL2 AKAP1 BAZ1B UBP1 MYO1E ATRN MCCC2 MBNL2 NEMP2 TIMM10B CCDC127 MTG1 BCR PRPF19 RASGRF2 NAPA ZNF792 HEATR9 LIMD1 TSPAN18 AKAP8 PEA15 TAS2R3 PNPO RUBCN DLAT DUSP7 TAMM41 STN1 PLEKHA1 ACTR5 TMEM94 SSBP3 NIPAL3 NOC2L AKAP6 TARP ZC3H4 ALOX15 CD244 PAX5 SSRP1 OTUD3 LARP1 PALB2 ALDH6A1 NPAT LAP3 AHCYL1 GSE1 PCYOX1L FLNA DDX24 DEPDC5 NUP214 POU2F2 PGAP3 PARP2 MED14 ABL1 WDR81 TACO1 CCT7 OSBPL3 FNBP4 WDCP TECR UNK TULP4 CYP2U1 CBX5 AP1B1 EPB41L4A DNMBP STING1 ADGRG1 DENND11 SRCAP TOX SPOCK2 MID2 STARD7 SRSF11 KIAA1328 MTSS1 IKBKB MTA2 MED24 EHMT2 TAF3 NOLC1 CNDP2 PITRM1 BUD23 CMKLR1 TNFRSF25 TLR7 CAPRIN1 MTR MAP4 PTGER4 FBXO32 TSR2 SLFN12L LENG8 FBXO21 ATP13A2 SEC24C DENND4C EVA1C KLHL14 PPP1R16B KLF10 ZNF526 AKT2 TUBGCP5 CALR LEF1 ILRUN SFT2D2 GTF3C2 CD160 LAT PDE4DIP SMC1A SERPINB9 WARS1 KLRG1 LTBP3 GART EVL P2RY8 DOCK9 RNF125 UBR4 MFNG ARHGAP17 RCC2 HSPA8 ALG9 YTHDF2 TMEM259 PCED1B KLF8 THEM4 PRSS23 PPP2R5D HERC6 DTNB DCP1B SFMBT2 SEC31A EIF3A U2AF2 TTC7A OSBP SIDT2 HECTD4 ZMYM3 IPO5 PRR3 MMS19 CAMK4 CHERP TSC1 PORCN GGA2 APOL6 HEG1 NFX1 HUWE1 PIAS3 SAMHD1 NFATC2IP SAMD3 AFG2A CUL9 DNAH1 MSN TAF15 EXOC4 ZNF362 CPED1 PSMD11 ASXL1 TMEM214 GEMIN4 ACAD9 LETMD1 QSOX2 NCOR1 PRNP MGA USP45 USP46 PIEZO1 SDHA ARHGEF9 TAF4 ZFHX3 C12orf75 PML CLCC1 ADGRG5 F2R UBAP2L DPM2 CLASP2 TRAM2 IL12RB2 SEPTIN11 RFX7 MDC1 LARS1 TRAF1 CCL5 PHACTR4 METTL17 CD99 HSP90AB1 EHMT1 HMGXB3 RECK EIF3L CA5B DTHD1 GATA3 GZMB DDX27 TBC1D9 CS DFFB ENOPH1 HPS4 PHOSPHO1 GZMK ATP1A1 DDB1 STT3A ESYT1 SLAMF7 WDR59 TNRC6C PEX26 RASSF1 DSC1 HNRNPH1 DCAF16 SLC4A4 ANKZF1 PCNX2 BBS2 SNRNP70 STAT1 NABP2 C1orf21 C3 ZBTB4 SRGAP2 CD2 ADCY7 VPS13D MICAL3 KDM4C WDR27 MLEC SP4 PACS2 PPP1R13B SMPD4 TSPYL2 TMCO4 FLT3LG SEC31B IL32 DDX31 IKZF3
Column: Data_Sheet_7.csv--gene_symbol

Paper: PMC12301200
